Paper: PMC12532581
Source: Rummagene, which extracts columns of genes from supplementary tables. Genes are given as human symbols even where the study used another organism, and not in the table's order.

Column: 41380_2025_3104_MOESM2_ESM.pdf-2-Unnamed_1; 41380_2025_3104_MOESM2_ESM.pdf-2-Unnamed_5; 41380_2025_3104_MOESM2_ESM.pdf-2-Unnamed_9
Genes (6): NTRK2, GDNF, CD68, FGF1, MEGF8, BDNF

Column: 41380_2025_3104_MOESM2_ESM.pdf-2-Unnamed_2; 41380_2025_3104_MOESM2_ESM.pdf-2-Unnamed_6; 41380_2025_3104_MOESM2_ESM.pdf-2-Unnamed_10
Genes (7): NTRK3, HGF, CD163, BMP2, NGF, FGF2, VEGFA

Column: 41380_2025_3104_MOESM5_ESM.pdf-6-Unnamed_0; 41380_2025_3104_MOESM5_ESM.pdf-7-Unnamed_0; 41380_2025_3104_MOESM5_ESM.pdf-8-Unnamed_0
Genes (5): BDNF, FGF2, VEGFA, ARTN, NGF
